Source: Rummagene, which extracts columns of genes from supplementary tables. Genes are given as human symbols even where the study used another organism, and not in the table's order.

Genes (16): CCL13, CCL2, CRP, CXCL10, CXCL11, CXCL9, IL1B, IL22, IL6, IL7, LBP, MMP8, MMP9, SAA1, TNFRSF1A, VEGFA
Column: mmc1.docx-1-
Caption: Supplementary material

Paper: PMC5704068
